Source: Rummagene, which extracts columns of genes from supplementary tables. Genes are given as human symbols even where the study used another organism, and not in the table's order.

Genes (15): ALDOA, BCL2, E2F2, G6PD, GLS, HK2, HOXB2, KCNH1, KLF12, LDHA, MYH9, PFKM, TCF4, TRIM44, ZEB2
Column: v1.xml-Table_1-Name

Paper: PMC13659329
